Paper: PMC10924140
Source: Rummagene, which extracts columns of genes from supplementary tables. Genes are given as human symbols even where the study used another organism, and not in the table's order.

Column: mmc4.xlsx-Foglio1-Unnamed_15
Genes (182): ABCE1 AHCY ALDOB AP1M1 APP AQR ARF1 BCKDHA BTF3 CARM1 CCL4 CCT2 CCT3 CCT4 CCT5 CCT6A CCT7 CCT8 CDIPT CELF2 CETN1 CETN2 CNOT9 COX5B COX6A1 CSE1L DBT DDX17 DDX19B DDX31 DDX39B DDX60 DHX15 DKC1 DNAJC5 DNM2 EFTUD2 EIF3A EIF3B EIF3C EIF3D EIF3E EIF3F EIF3G EIF3H EIF3I EIF3K EIF3L EIF3M EIF4A3 EIF5A EMC1 EMC2 EMC3 EMC7 EMC8 ERH GAPDH GAR1 GARS1 GBP2 GCN1 GET3 GLS GP2 GTPBP4 H2BC21 HMGB2 HPRT1 HSP90B1 HSPA1A HSPD1 ISYNA1 KRIT1 LCMT2 MBOAT2 MCM2 MCM4 MCM6 MCM7 MDH2 MORC1 NOP56 NOP58 NSF NSUN3 OLA1 PABPC1 PCK2 PDX1 PES1 PGM1 PGM2 PHB1 PHB2 PNP POLR1C POLR2A POLR2B POLR2C POLR2J PREB PRPF19 PRPF8 PSD PSMC2 PSMC4 PSMC5 PSMD14 PSMD3 PTGES3 PWP1 PWP2 RAB6A RACK1 REEP5 RFC2 RFC3 RFC4 RPL27 RPL3 RPL36 RPL4 RPL6 RPN1 RPN2 RPS10 RPS11 RPS12 RPS15 RPS18 RPS19 RPS2 RPS21 RPS24 RPS3A RPS4X RPS9 RTN1 SDHA SEC13 SEC24A SEC61A1 SEC63 SF3A3 SF3B1 SF3B3 SKP1 SMARCA1 SMC3 SNRNP200 SNRPD1 SNRPD3 SNRPE SNRPF SNU13 SRP68 SRP72 SRPRB SRSF12 SSB STK3 SUPT6H TARS1 TCP1 THOC2 TKT TMEM171 TOMM40 TRAF3IP2 TRMT1 TSN UBA1 UBC UQCR10 UQCRB UQCRC1 UQCRC2 UROD UTP4 WNK3 WTAP
